Source: Rummagene, which extracts columns of genes from supplementary tables. Genes are given as human symbols even where the study used another organism, and not in the table's order.

Genes (962): CYBB, UBE2A, CXCL14, ACOT2, NUP214, COX7A2, DCTN6, ZEB2, HIRIP3, VPS36, CRIP2, FUCA2, SLC36A4, VAMP8, EMP1, RNF138, PDXK, TRIM37, KLHDC8B, LYZ, CHST12, PDIA6, SLCO3A1, SIRPA, AGPS, MNDA, PNN, P2RY13, GLRX2, TCEAL4, WASHC3, UBC, SLC16A6, EIF4A2, AIF1, ERC1, CSTB, ITGAM, QKI, LACTB, VDR, MOSPD1, TBC1D12, PRDX1, CAPG, SLC35A5, HLA-DOA, TSPO, TTC39C, WAS, ARHGEF10L, TAGLN2, ALG14, KYNU, GPCPD1, TXNL1, DENND11, ITGB8, C9orf78, NDUFS5, ZNF117, HIBADH, RXRA, CTSC, SLAMF1, ZFHX3, FCGR1A, ARL6IP1, IRF2, PPFIBP1, API5, IKBIP, TNNI2, ARAP2, SSR3, LMNA, RBBP8, FAM111B, LRPAP1, HEXB, MYB, EXOSC1, BEX3, C1QC, WDR76, VMO1, RETN, FRMD4A, TXN, HSP90AA1, GLRX, TSPAN3, EVI2B, ATP8A1, CD9, CXCL5, PTGER4, CIBAR1, PSMB5, DTX4, VWA8, BTN2A2, RBM34, SAT1, RECK, TMEM38B, ELOB, SDCBP, ANXA2, GPD1, ABHD5, FLVCR1, SH2B3, SLC7A7, KIF16B, OLR1, BHLHE41, GCN1, CREG1, CPVL, MRPS18B, ATP2C1, CLMN, GLB1, EEA1, PPFIA1, MGST2, CEPT1, MS4A7, STAP1, SOAT1, TRMT2B, PDLIM5, CIP2A, DNAAF9, SLCO2B1, TANC2, TMEM170B, PAPSS1, BRMS1, NR3C1, PPDPF, CHMP3, CAMSAP2, IFITM2, SERPING1, ID3, RETREG1, SEPTIN6, TM6SF1, USP9Y, MBNL1, CYFIP1, NR1H3, IGSF6, SIT1, HLA-DPA1, RTN4, CD109, ZNG1A, DBI, ATP6AP2, DENND5A, IFNG, ATP1B1, SRSF7, EMILIN2, HNRNPLL, BARD1, CORO1C, DAB2, BIRC6, PRDX4, EVL, DDB1, CTBP2, PSMA6, MANF, HNRNPC, AGPAT2, SLC35F5, LY86, ASAH1, FCGRT, ARRDC4, NUP155, SPEF2, ANKRD42, SLC1A3, DAPK1, MS4A6A, TPMT, LGALS3, BLM, GBE1, SLC19A3, IL13RA1, TNFAIP6, TREM2, UTY, PRADC1, RAC2, OMA1, WARS1, ALDH2, HCK, PSAP, APEX1, PGD, CSTA, APOL4, WDFY2, ARRDC3, AHCYL1, UACA, RBX1, ERG28, TIMP2, FTH1, CALM2, GPATCH1, RNF44, CLEC12A, CTSS, GGTA1, AIM2, C9orf72, AGPAT4, ARHGAP21, ST6GAL1, ANXA4, RBCK1, PABIR2, GALC, CD83, CFAP36, TRIO, SCPEP1, PLBD1, SEMA3C, NOP14, BMPR2, TPK1, GNB4, DCP2, TRHDE, PPP6R3, SLC25A46, RABGEF1, CA2, ELF2, ATP5MK, SVIP, MBTPS1, ZYG11B, CD300LF, EIF4EBP1, ERVK3-1, YWHAH, QRICH1, SNX2, SEC14L1, CHP1, CD55, SIPA1L1, SCML1, ZNF273, SUMO3, TEX261, PLXDC2, RASAL2, HAUS3, FCGR3A, TRAPPC2, VIM, CUL3, UBE2E2, PAQR5, RLIG1, PACS1, ITGAV, BTG3, CSF2RA, FKBP15, DCAF17, STX12, DENND2D, HPGDS, PPIA, S100A13, GLUL, EPB41L1, CRIP1, MGAT4A, EGR2, MACC1, GTF2H5, CPED1, ATXN7L3B, BMI1, MTLN, LILRB3, GYG1, CD163, WWC3, ECPAS, CYP20A1, IL3RA, TREM1, MME, ZZZ3, DCTD, MMP19, EXOSC4, ELOF1, CDCP1, ZNF267, IFIT3, EPAS1, NUPR1, GGH, OPN3, TBC1D2B, PTPRO, SH3BGRL, NRAS, DDX3Y, TFRC, LYSET, IDH1, CDCA7L, HDDC2, CCNL2, MS4A1, ABCG2, DENND4C, F2R, SH3BP5, FNIP1, BLVRA, DEFB1, ADAM10, FN1, SUCO, HLA-DRB1, KDM6A, KLF7, CRTAP, CD200R1, GM2A, RAB11FIP1, BMAL1, RFX7, LAMTOR3, HNMT, SLC11A1, SHTN1, HSPA1B, SESTD1, CYSTM1, GPD2, ADAM9, CNIH4, CEP350, SPPL2A, CLEC4A, VAT1, GALM, CTSB, ATG16L1, MARCHF1, MOB3B, MTMR9, AFG2A, ITGA5, DLAT, UQCRQ, KIF3B, STAC, PECAM1, FUOM, CNIH1, NUDT16L1, RARA, ZNF160, DDIAS, ETV1, SUCNR1, ATG4C, ITPK1, CFAP97, RHOBTB3, SERPINA1, SDC2, SIRAL1, NOP10, SETX, STK4, NCF2, SEPTIN1, SNRPN, CPM, SEPTIN10, HMGB3, CLEC7A, TCF7L2, ALDH1A1, BICD2, GRK3, LY9, CD33, INHBA, GASK1B, ATP6V1E1, PPIC, LTA4H, APOC1, TNFSF8, PTPN11, CCDC92, NR2C1, PCLAF, SCD, PTER, TRIM13, BACH1, RPS4Y1, HBEGF, SUSD1, CST3, NDUFB1, SLC25A13, TNFAIP3, HPGD, ATG14, ODF2L, GPSM3, ATP6V0B, TRIM52, NEIL2, C1QB, NEDD9, S100A10, RABAC1, ZDHHC16, FUCA1, TMEM50A, SAMHD1, FUNDC1, AXL, DNASE2, PPARG, BST1, TTC14, ZNF780B, FABP4, OSBPL1A, LGALS3BP, DDAH2, STX3, KEAP1, VPS35, TMEM97, DHRS7, PLSCR1, LRP1, PDK4, DTHD1, SLC43A2, RIN2, FEZ2, RGS12, POLR1E, GPX1, SERPINI1, CPSF2, NLRC4, SDR39U1, DMXL2, GBP4, DRAM1, DNTTIP2, MSR1, OSTF1, GNG11, RTN3, NOL11, BEX4, VSIG4, GTF3C1, NCALD, DHRS3, ARFIP1, IVNS1ABP, KRABD4, PIK3CD, ZNF302, VRK2, CALCOCO2, SLC7A8, FTL, CCDC47, PPP2R2B, AAK1, LAMTOR1, QSOX1, ARHGEF3, STAG2, FTCDNL1, CYP27A1, RBP4, PYGL, HLA-E, LIPA, DHX38, AMOTL1, HPS3, OSCAR, GRN, RGPD8, HLA-DRA, SIDT2, USP14, C2, MRPL14, NDUFB4, TMT1A, SCAMP1, TXNDC12, PSTPIP2, SNX4, LFNG, RBP7, KLF3, POM121, ATP6V1D, RRAGD, MOCS2, TRIQK, TJP2, KLHDC3, MARCO, CEP83, LAMTOR2, ZFYVE21, TAPT1, FCGR2A, ARHGAP10, ADTRP, DMAC1, ZCCHC2, H1-2, AK9, DST, LILRB1, FFAR4, VPS29, PRDX3, PTPMT1, IDH3G, MACROH2A1, TNFSF13, CXCL3, B3GNT2, KLF4, HMGN5, ALDH3A2, ALOX5, SFMBT2, FOLR3, RHOT1, MITF, P2RY1, CTSD, MS4A4A, PITPNC1, CEBPB, GPNMB, TIAM1, DPP4, EID1, MGST3, ALCAM, ATP5PD, CEP97, TMEM18, RASGEF1B, KDM6B, URGCP, F5, COX5A, GLA, RAB13, DNAJC5B, ARHGAP35, MPRIP, MCEMP1, PNRC2, RGCC, LST1, KCTD12, ARHGEF28, BNIP3L, GCHFR, KDSR, MPZL2, VASH1, RREB1, STAT1, SIK3, TOX4, ADGRE5, USF1, TP53I3, ANAPC16, RCC2, SIKE1, BRI3, CD276, FOXP1, CBL, MAFB, DNAJB2, COLGALT1, POC5, CDC42BPB, EPB41L3, ZFY, FGD4, EAF2, CREBBP, TBC1D9, PUDP, CPEB4, PELO, CD63, HK2, TTPAL, GPM6A, FCHO2, PSEN1, CENPW, GNAQ, EVI5, TRAPPC10, NIPSNAP1, ZFYVE16, CAMP, SLC35E2B, CLTA, H1-3, APOE, ENG, ZNF33B, GPX3, ACER3, ITPA, DSC2, MYDGF, H2AZ1, AVPI1, MGST1, NT5C3B, CD74, SUB1, CDC42SE2, HIVEP3, SETD7, GSN, FGR, SPRED1, ALDH3B1, EIF1AY, DCSTAMP, GSTO1, TPP1, KCTD20, MAPKAP1, POLH, CD86, SPI1, NDUFA1, SLC38A6, IFIT2, TIMD4, CD59, ANXA1, C2orf69, THEMIS2, ASPH, CDKN1A, MRC1, RAC1, HDLBP, MYD88, OAZ1, TCEAL3, ACTN1, CARD16, UPP1, TBC1D14, ALDH9A1, AGFG1, C1QA, TPPP, FBP1, PDE3B, MCRIP2, MT-CO2, TLR4, WDR89, RHOC, RBL2, CD6, CNTLN, KIAA0040, KCNE3, CARD6, KCNJ3, THBS1, IP6K2, MFSD1, KIF13A, IRF1, NMB, SGMS2, PKIA, SNX24, METTL2B, ERBIN, LIMA1, TMEM273, ZNF394, MARCHF8, CCT5, UBASH3B, NDUFAF3, USP11, CD68, IKZF2, S100PBP, GZMA, BRD1, LRP12, LAMTOR5, PDCD10, ABCA1, CES1, FLVCR2, COX6C, BTK, MPHOSPH6, GEN1, SASH3, SDSL, CXCL16, PNPT1, SYK, S100A8, CACNA1A, VCAN, SLC8A1, CCDC112, AFDN, C21orf91, TRPS1, PBRM1, LSAMP, URM1, FHOD1, DNAJC14, TANK, ZNF700, DYNC1LI1, DOCK10, UTP14A, STMN1, ESF1, MYL6, ZFX, ITGB5, COXFA4, CD40LG, KCNA3, TERF1, CD36, MAD2L1, MAT2B, APH1B, WWOX, TGFBR2, RAB1A, GLDN, PAFAH1B2, SCIMP, PDLIM1, GPR160, TBC1D22A, PCOLCE2, CCDC90B, PHF12, IL18, APIP, S100P, SLC15A3, FRY, S100A11, PKM, PCCB, IFIT1, TYROBP, AMIGO2, MAZ, RPGR, ZNF576, SOX4, ST3GAL6, BTN3A1, DAP3, SORT1, RAB32, ZNF280B, NCEH1, LBH, MLF1, TXNIP, COA7, LANCL1, IL2RG, CLU, SLC27A3, C5AR1, EPG5, KLHL6, GBP5, TUBB6, ERI1, MSL1, EIF4EBP3, FBXO32, FAM168B, ZDHHC12, CD44, SOCS6, ADCY3, PLAAT3, CD58, GABARAPL1, HLA-DMA, ARB2A, PTPN12, RAB33B, CXCL11, ACO1, ATP6V0A1, CASD1, ZBTB11, APLP2, SLC31A1, SENP2, PRNP, IL1RAP, PPP1R14B, ABR, MYO6, CASP10, FABP3, AATF, ZNF268, SLC35E3, AKR1C3, MPC1, RNF13, PILRA, TBC1D4, RASSF8, VWA5A, APOL3, NANS, TSPAN15, CD302, TLR8, KATNBL1, PGM3, KMO, NAE1, PROS1, OS9, TMBIM1, CDK14, RAB31, TBC1D2, DNAJC13, NUS1, IRF8, CELF2, S100A9, DHX30, ZNF528, MS4A14, SLC25A1, HERC5, SLC25A32, CCDC88A, KLHL18, ACVRL1, DNAJB14, GAS2L3, ATP5MJ, ABCG1, TFEC, GLIPR2, NBEAL1, UBE2R2, SUMF1, TALDO1, LAIR1, AGRP, CCL23, TRANK1, SIRT1, CRYBG3, F11R, AP2S1, OAS1, BEST1, FAABTP, FILIP1L, OSBPL11, SEL1L, FMNL2, TRIT1, RNMT, SECTM1, XBP1, DNASE1L1, PDE7A, EAF1, SOCS4, IRAK3, PAXIP1, MTM1, FCER1G, LARP7, RASGRP2, INF2, CD151, DIDO1, TGFBI, CALU, GREM1, SASH1, UBL5, PPM1M, CYSLTR2, AHI1, SVIL, CEP170, CCRL2, HK3, CPE, LPL
Column: Table5.xlsx-T_NK_cells_DESeq2-SS

Genes (462): PPP4C, GAPVD1, EPSTI1, TCEA3, RPS4Y1, CDK5, TLR7, SLA, ZFY, ANOS1, RPL38, SLC35B3, LTB, ANAPC4, CPE, CASP10, IFI16, BTN2A2, ETNK1, SCCPDH, KDSR, RPS8, VANGL1, ABI1, UBE2F, VDAC1, UTP25, ZNF226, CD4, LGALS3BP, BST2, DESI1, JUN, ZBP1, SLFN12, USP10, JAKMIP2, SLAMF7, SNAPC3, FBXO6, ACTR2, EIF5, KCTD7, HADHA, A2M, IFIH1, FIG4, RPL26, SLCO2B1, ST3GAL6, ACP2, FPGT, RPL22, ATP8A1, NCOA4, RPL11, LDLR, IFIT2, NT5C2, CSF1, BST1, UBE2E1, ABCG1, FFAR4, TBC1D22A, CERS6, IREB2, THG1L, CCDC107, SPI1, JAML, ITM2C, TP53I3, POLI, MLF1, IFI27, CEP15, TMEM237, FOLR3, C2orf69, GEMIN5, HAVCR2, UTY, RPSA, ADTRP, TBC1D4, NAMPT, RAB7A, CYRIB, METTL4, CHCHD4, TMEM86A, DUSP4, PSMD1, SGPP1, ENTPD1, CRTC3, CCDC152, BDH2, C3AR1, RAP1A, GBP4, GTF2I, ZNF570, RPL5, LSM14B, LRCH1, CASP9, CHN2, HEG1, INSIG1, JMJD6, ARHGAP24, WASF2, UTS2, LYST, TRIR, UBXN4, POLR3H, ISG15, CLU, TIGIT, SIGLEC1, RASGEF1B, UQCC1, TRMT6, DZANK1, NT5C3A, URI1, FCGR2C, UBE4A, ZNF93, DPP4, TNFSF10, CAPZA1, CLPTM1, BCL2L13, RIC8B, TSPAN15, PARP4, CASP4, ZNF677, ACSL1, NELFCD, REL, CD38, HMBS, COMMD9, CKAP2, CCL3, OGFRL1, CCL20, KNL1, CD101, DRAM1, GRK2, CXCL13, PCK2, LRRC8D, NAA38, CYP51A1, APP, GPD2, ERAP2, STYXL1, CD8A, YWHAQ, ZNF318, VPS8, RPL10A, XBP1, COQ6, SAMD3, ADAM19, TRADD, PARP9, DZIP3, ZNF714, PAK1IP1, NRBP1, PHACTR4, SERTAD2, CCDC141, GBF1, GIMAP4, RPL39, MX1, NEXN, DPP9, TM2D3, RAB8A, BACH1, LBR, NPL, CHAMP1, RNASE1, NUDT4, GALK2, SEC22B, PYGL, ECI2, PIAS1, CD8B, DDX3Y, MCM5, SASH1, MIA3, RHBDF2, CXCL10, ZNF106, GPKOW, RPS2, RBM41, NFYA, SPIN1, ACAT2, NUP155, MYO18A, MAFB, PSMC5, RNF114, TIGAR, MORF4L2, RPL32, ALDH3A2, NFE2L3, PARP15, BEX3, YWHAB, GNB4, RPS10, GNG11, HDGFL3, BRCA2, PDIA3, STAP1, VASH1, XAF1, AKR1C3, ZBTB38, S100A4, RPS21, SIRPB1, SORT1, ATP1A1, ZNF490, INPP5F, TPT1, LILRB4, TUSC2, ZNF557, EPB41L3, IFI6, CD80, HEBP2, MFHAS1, USP18, TIMP1, LIMA1, ZNF426, IFIT1, S100A13, RORA, ABI3, APOL1, ZNF680, GCNT1, VNN2, CES1, POP4, MTIF2, CLIP4, HACD4, MSMO1, SLC8A1, MS4A6A, OAS1, IFIT3, SPEF2, MPV17, SPATS2L, ZNF69, MTMR1, EEF2, ZCCHC17, CMPK1, PIK3AP1, PTRH1, TMEM192, RPL4, PTPRO, IPCEF1, RPL7, TFDP2, STARD3NL, OGFOD3, NKG7, TTN, ITCH, GGA2, RASA1, P2RX7, SFMBT2, ANP32E, CCR1, SIGLEC7, ARHGAP26, GALNT1, KLHDC8B, PDCD5, UBC, CYTIP, NR1D2, GBP3, CD40LG, BLTP3A, VPS37A, TMEM254, TNFRSF9, RPL9, PRPF40A, ZNF347, USP9Y, HOPX, MMADHC, UBASH3B, PDE4DIP, PGRMC1, MRPS10, RGS12, TCN2, SLC35F6, MAPRE2, PARVG, AXL, SNX1, DDO, FBXO25, ADGRE1, G6PD, RAB3GAP1, LARP1B, KLRC1, RPLP2, COMT, CEP57L1, C2, MTFR1, SQLE, NUCB2, EEIG2, RTCB, RSAD2, GABPB2, RPL27, EEF1A1, TPD52, ETV1, PON2, NEK6, GZMK, IGF2R, RBP4, PLAUR, BRPF1, AKAP5, RPS25, TRMT10A, ALG2, RASAL2, DDX20, ST7L, PYHIN1, SLC12A7, AVPI1, RPS24, GCNT2, TRMT112, GLMP, GZMA, ITFG1, PTGES3, UNK, SPTBN1, MRPS14, BHLHE40, CASP7, CAMK2D, B3GNT2, LGMN, VPS51, CMTR2, CD27, ARPC4, TTC9C, GNGT2, WDSUB1, PTPRJ, RPLP0, CNOT6L, TSLIG3B, CHST12, DTHD1, PRR5L, MOB1A, CCDC28A, CD226, GZMB, CXCL3, FHIP2A, IDI1, FERRY3, PLPP5, RPS17, ZBTB2, SENP5, EIF1AY, CCR7, PHF6, DCLRE1C, PIM1, AP3B1, BEST1, OASL, SULT1A1, BHLHE41, DTX3L, CMAS, SELENOI, RAB4A, NXPE3, LMO4, GPR180, ZNF613, TNIP3, CMPK2, NOMO1, IRF8, CRTAM, SAMD9L, RPL17, IFITM3, PCED1B, GMEB1, ANP32B, CLSPN, EEF1B2, SOCS2, OAS2, SLAMF8, RPL34, HMGCS1, USP28, GAS2L3, ADRM1, TLR1, RIGI, CDYL, NDUFS6, LILRB1, NKIRAS2, VCAM1
Column: Table5.xlsx-T_NK_cells_DESeq2-DM

Genes (299): USP9Y, RPS4Y1, MTA2, ITPRID2, CKLF, LIG4, SH3BP5, EML4, ZNF664, CCL3L3, CA5B, ARID5B, SORL1, ZNF44, GABPA, MXD1, SMCHD1, CAPN7, PIP4K2A, SH3YL1, ADD3, ACADM, SASH3, NFKBIA, TMEM120A, IQGAP2, S100A12, ZNF765, TRANK1, PMAIP1, AP3D1, C1orf56, HMGB2, ZFY, SOD2, PRDM1, CSRNP1, WIPI2, PPBP, RASGRP2, RGS2, ELF1, UNC13D, SCYL1, GPSM2, AFF4, DDX3Y, UQCC2, CIPC, DSE, ATM, SMAP2, CCL3, NINJ1, ISG20, TBC1D22A, FAM13A, PTGER2, SNAPC1, RNF213, FKBP5, SPOCK2, HDDC3, H1-3, SPTBN1, PSMD1, MYL12B, KLF9, BSDC1, EP300, H1-4, AREG, BLTP1, DNAJB1, EPB41, TSPAN2, ELF2, UBR4, TNFAIP6, CXCL8, SLC38A2, LPIN1, ARF4, DHX38, HIVEP2, PTER, G0S2, WRN, DVL3, TLR2, CREM, TXNDC15, LEPROT, NUDT14, CCNL1, TMEM181, ESD, INPP5F, IL6ST, RPL6, SMNDC1, UVRAG, RPLP0, DSTYK, EXTL2, NSD2, FAM193A, PEX26, ZNF789, RPS6, SUCO, PKIA, TGFBI, BKGD, CEP97, SLAMF7, PIN4, MZB1, MX2, S100B, VPS13B, ABLIM1, RPL7, HTATIP2, PTTG1, GNLY, PPP1R15A, ZNF592, METTL16, FAS, C1GALT1, LPCAT1, FAM162A, ATP8A1, IFITM2, JUN, CIAO2B, BRD1, GK5, CARD19, RMND1, LMNB1, GNE, CAP1, EIF6, PRDM2, NFKBIZ, RICTOR, ZFP36L2, USF2, NDUFB3, PPP3CC, DEGS1, FARP2, AK9, JUNB, TMEM35B, BASP1, CLYBL, RIC8B, TBCE, DUSP16, TIMELESS, NUCB2, SUPT5H, NKG7, ARID1A, MBTPS1, HSCB, SNIP1, GPR137B, DCLRE1C, MRPL55, GRHPR, CARS1, IRF1, PI3, ADGRE3, TRIM26, RASA1, KAT7, RPRD1B, SERINC5, LIMK2, C8orf76, UTY, ARID2, DDX10, CAMK2D, SGTB, GIMAP1, RAB11A, CFH, PSENEN, ZNG1A, ATG2B, MAPKAPK2, MGAT4A, KLRD1, KLF2, TNFSF8, AGPS, PPIL4, TOB1, SLC35E2B, DENND6A, SESN3, HAT1, MACC1, BAZ2A, CHSY1, EPC2, ZNF605, PSMD14, GPSM3, MIGA1, H2AC14, SCP2, RETREG3, C1orf21, PFKFB3, PHF20, INO80D, PRIMPOL, STARD4, RHOC, GUF1, CCDC25, CLIC1, PPP1R3B, PRMT2, POLR1D, BLMH, USP46, DIP2A, NOL9, CMC1, KLF3, MDN1, DCP2, LMBRD1, THEM4, SELL, SNAPIN, EIF1AY, PDE4D, CXCL14, STK38, NARF, SRRM2, CXCL9, USP53, GAR1, PABPC1, WDR41, STK3, MVD, SCOC, ZNF622, MARCKS, H2AC20, RTF2, CBLL1, PCGF5, LRCH3, TFAM, TRABD, RAB22A, SERPINB9, KDM3B, USP24, RRP7A, PHF10, PLEKHO2, PDE3B, PML, ZNF689, CCDC127, DBF4, PLK3, ZBED4, SECISBP2, MBD4, CMTR1, SELENOI, UBE2K, SARAF, ENTPD4, UHMK1, RXRA, RIPOR2, ILK, HECTD3, CDC14A, PTPN13, CAND1, SATB1, PSMA5, ZNF200
Column: Table5.xlsx-T_NK_cells_DESeq2-RA

Genes (198): EIF6, GOLGA8B, RXRB, ITGAX, PGP, PPARD, SLC25A6, CDK7, NFIC, SDC2, XRRA1, EPN2, LMAN2, FAABTP, POU2F1, RPS4Y1, NDUFB7, KCNJ3, PSMB4, ELF4, MAN2A1, WDR44, TFDP2, LY75, CCL4L2, GLYR1, RTCA, WHAMM, RABAC1, DNAJC2, IL18R1, MINDY2, BAD, PDK3, GPSM3, FARS2, GMEB1, TEX261, CXCL9, CDK11B, COXFA4L3, MDH1, MBTPS1, NFYA, HSPA14, SRSF1, ZNF75D, IVNS1ABP, CYB561A3, ACAA2, ZFC3H1, HUWE1, GGNBP2, DDX3Y, IMMT, TXNDC16, ATP5PO, PPP6R3, NDUFS6, CNEP1R1, STAM, LYRM7, TCAF1, MPEG1, GUK1, ZCCHC24, SMIM26, CCDC15, PDF, FAN1, PSMC4, RNF14, DHTKD1, LSM3, PPID, PRIMPOL, BSDC1, SNIP1, ZBTB1, FSAF1, SLC25A12, FAM193A, ARAP1, TBK1, SF3B2, SPCS3, UBC, PCSK7, GPSM2, H4C3, ATM, HIPK2, GPR34, USP9Y, KNTC1, RCN2, CXCR2, HECTD3, NAA38, ZNF514, UTY, CDYL, BCL2L13, BBLN, ATXN3, TCOF1, ZNF234, MPHOSPH10, CHI3L1, ATL3, ARLN, CAMTA1, HIBADH, GNL2, SLC6A6, MRPS16, ARID1A, SNAP29, EIF1AY, MCUB, PHACTR2, OTUD1, ST3GAL5, NDUFV2, RPS6KA5, DIPK2A, CBLL1, BORCS7, BASP1, BLMH, UVRAG, EED, BRCA1, BRCA2, ALKBH7, NAXE, DORIP1, NUP155, CHAMP1, CALCOCO2, TLCD2, RAB3GAP1, HEATR3, DPH5, ARHGEF10L, SRRM2, MS4A14, DAD1, EGR1, TNFRSF1A, RBM45, DUSP12, TOPORS, TBC1D22A, C8orf33, SS18L2, LYAR, ADNP, PLEKHM3, TTC32, RNASE1, MAPKAPK2, LUZP1, CCDC102B, TMEM214, OTUD6B, KDM6A, PSMB3, CPE, NCAPD3, DGCR6L, TCF25, YWHAB, NOP56, RIT1, LARP7, STRAP, NAT10, CMC1, GIGYF2, RPL12, YIF1B, CUL3, GRHPR, EBAG9, SLPI, GPR160, MRPS18A, DCTN2, EPB41L4A, YY1, DFFA, MRPL39, GSDMD, DDX21, ZC3H7A, RHOBTB2, SIAH1
Column: Table5.xlsx-T_NK_cells_DESeq2-SSc

Genes (850): DOCK1, DYNC2H1, MIDN, NAA60, RNASE1, USO1, OSCAR, SIT1, PLXNB2, GALM, STYX, VDR, FKBP15, CPED1, RGS1, ARGLU1, PTPMT1, SLC29A1, GM2A, MYO18A, PET100, VPS29, LGALS3BP, ZNF544, NKIRAS2, ATP5MF, YLPM1, TIGAR, PFDN2, SLC43A2, SFPQ, GBP5, H1-2, KAT2B, GOLM1, C1orf122, NAA16, CCNG1, CXXC5, ASF1A, UROS, FNBP1, CAMTA1, CCDC167, PCBD1, SULT1A1, GPBP1, ICE1, SGMS2, SLC35F6, HSPE1, AGFG1, LAMTOR2, C4orf33, CHD3, LONRF3, ADAM10, CCDC170, RDH11, SEPTIN11, PGD, DDX41, HSPH1, GANAB, SRP14, BTBD6, ARL2, SUMF1, TMED10, HCCS, IFI16, SNRNP27, LSM3, GATA3, PDE4D, APLP2, TTC39C, DBI, MAP3K12, CBX3, POMP, ZBTB1, PRDX5, AIF1, HDHD2, UBE2H, SLCO2B1, SRSF3, EXOC5, PPCDC, SERF2, ARHGEF28, LBH, ARHGEF10L, UBC, HTATIP2, COPB1, RMND5A, F11R, NRP1, KMO, KIAA0513, TMEM165, CCDC88A, CYFIP1, RTN4, ANKS1A, CEP192, DDAH2, UQCC2, TPMT, SKAP2, ADISSP, TPI1, TMEM97, VMO1, RASAL2, YWHAB, GLDN, SCCPDH, PFKFB2, TBXAS1, ZNF780B, TMEM59, TFDP2, SUMO3, IL18R1, PBXIP1, CD93, SETD7, CCDC66, TMEM126B, PTGER4, DEMA1, CDK5RAP3, GPKOW, MPDU1, GPR180, TOB1, WDFY4, VASH1, ATP5MC1, HSD17B4, TANK, RPS6KA3, EXT2, SMS, SLFN11, CRIPT, MME, CHCHD10, MTX2, GGTA1, GPR183, PIK3R1, TXNRD1, EPN2, SLC49A3, LAMTOR5, TFEC, MICU1, SUCNR1, ATP5PD, TGFBI, RAB3GAP2, GRINA, TMEM242, CNTLN, HPGD, ACYP2, ASPH, KDELR1, ZMYM6, THBD, XCL2, PPM1N, CCPG1, MDK, COL8A2, SLC35E3, HIGD1A, MRC1, TUBB6, CD151, MTHFR, CA5B, VGLL3, CPE, PRR13, OGDH, HLA-DQB1, HK3, CD52, MRPL41, LILRA5, THEMIS2, PSMD14, MBTPS1, TMEM170B, EMG1, GID8, COA6, CCL20, DAB2, PLPP5, AP1B1, PPARG, LSM4, HSPA1B, AGRP, ZNG1E, PISD, ELOB, ACTR3, RRAGD, FADS1, ZNF451, DOK2, SLC9A9, CENPC, CSRP1, SVIL, RCBTB2, TRIQK, CLEC4E, STK10, ZC3H7A, EI24, FCHO2, MCEMP1, MIA2, PRDX3, WWTR1, BLTP2, TMBIM4, PRXL2A, SLC11A1, NDUFS5, RNFT1, RMND1, DDT, BHLHE41, SNX12, GCNT1, PRKX, HPS5, RASAL3, DENND5A, HEXB, ACOX1, CETN3, PTPRO, CLEC7A, MRPL40, FBP1, NEK9, IFNGR2, FKBP1A, ACER3, RPS4Y1, DRAM1, WDFY3, SIDT2, WDR49, TAGAP, STRAP, STAC, RASSF5, BCAT1, MIS18BP1, ATOSB, GIMAP4, GRK3, ANXA4, ZFHX3, PLXND1, TMSB4X, UGGT2, PEPD, C1QA, KCNK6, IBTK, CAPZA2, HEXD, RIPOR2, GALNT12, EPAS1, P4HA1, SLC16A3, LARS1, POLR2E, GPR65, FILIP1L, C5AR1, ST13, ARHGEF11, B3GNT7, ARID2, EXTL2, MSRA, SLC8A1, GPCPD1, NOL9, AGPS, FAHD1, ACVRL1, RXRA, COX7A2, PIK3R4, OSBPL11, FPR2, ABHD5, IGF2R, DIP2A, LBR, TSR2, ACE, RBX1, IGFBP2, ACO1, ENY2, GNAQ, DHX9, IKZF3, RGS12, GPX4, HMOX1, UNC50, SPIRE1, FCGR2B, PEX14, GPNMB, BZW2, PNPLA6, DNASE2, ITPK1, TMEM258, SMAP1, CPSF2, S100P, GPX3, ZNF146, ANXA11, AGPAT2, NRP2, CAMKK2, PPM1G, INAFM2, ERGIC2, SCPEP1, TCEAL4, SH3KBP1, RUFY3, FABP4, TOPBP1, CFAP298, TLK1, NUP93, BIN2, GBP4, DNAJC3, UQCRQ, LAMTOR1, TTF2, GSN, RHNO1, PROCR, S100A13, RANGAP1, CCNT1, MRPL22, CDC42BPB, ARRDC4, ATP6V1A, ATP2A2, DENND4C, SLC16A10, DNAJA1, VCPKMT, KIAA0930, DTX4, PPA2, CCDC125, PLXDC2, PIK3C2A, TNNI2, QPCT, DMXL2, MRPS18C, CTNNB1, SNRPD3, ARL1, INHBA, CNOT4, MBNL1, KMT5A, YWHAQ, AAR2, DENND1B, CYRIA, DEFB1, LSM10, SH2B3, ARHGAP9, SLC31A1, TNS3, NUCB2, SPAG7, SERAC1, TK2, HSD3B7, UBE2K, USP15, TIAM1, TAP1, LY86, CAMSAP1, CD163, COX7B, SKAP1, SLC12A6, CD28, NDUFB1, ERGIC1, CNPY3, WASHC3, FOLR3, DAPK1, RNF19A, MSRB2, MYCBP2, TLCD2, ALKBH5, STK17B, FAM3C, SENP5, XIAP, C2orf76, RAB5B, CD81, CYP27A1, RYK, MLXIP, MOB3B, PDGFC, MS4A7, HPCAL1, MMAA, SIRPA, FN1, PDXK, CAPN2, ITGAM, TRIB2, SIGLEC1, ZMYND15, ABCG1, NDUFA5, SDCCAG8, ZDHHC7, MPZL2, NBDY, SCD, DIMT1, TSPAN3, H2AZ2, SYK, FHAD1, PPP1R8, RBL2, IL1RAP, MARCO, KHDC4, CAMSAP2, ARAP1, PSMA5, RAB31, TXNL4A, TTC17, MICOS10, ACTN1, TLR4, CD74, GNPTG, CELF1, RNF13, CLEC4A, GALNT6, AXL, JAK1, LYPLAL1, MS4A14, KNOP1, PYHIN1, TMBIM1, SEMA3C, NLRC4, UQCR11, SFXN3, OSBPL8, MCTP1, TXN, EMILIN2, TNFAIP8, EPB41L1, NDUFB6, HSD17B12, MAML2, SECTM1, TAF2, HEATR5B, CXCL5, CD302, FRMD4A, ABLIM1, EEA1, PJA1, DCTN1, ERAP2, PBRM1, SDHAF4, CYRIB, SBDS, UQCR10, BPNT2, LRP1, SLIRP, LRRC25, SLC71A2, SLC27A3, SOAT1, CHMP3, METTL2B, AKR1C3, SEL1L, TRAPPC11, NDUFAB1, B3GALNT1, ST3GAL6, QSOX1, PLGRKT, GZMK, SEPTIN8, DCTN6, INTS3, DCP2, TRHDE, C21orf91, HSPA1A, PDE8A, ABCC3, PEF1, S100A6, CREM, WNK1, PSMB6, TMEM42, HSP90B1, GNA13, ERH, LAMP1, SKIC8, DPYD, NDUFB7, RFC2, CEP170, PECAM1, FKBP2, RHEB, NDUFB3, LRPAP1, LYAR, TMEM14C, IFT81, GPSM3, PSD3, NDUFS6, CSNK2A2, MARCHF1, MX2, MYOF, CYSTM1, FGR, CHTF8, PPBP, TMEM181, RAB42, GNB4, DOCK7, DHCR24, ADIPOR2, VAMP8, PDK4, COXFA4, ADTRP, SPIDR, MANBA, TMEM60, SPOCK2, TIA1, CRYBG3, METTL4, CDK14, GLUL, BORCS8, COX6A1, SLC38A6, HLA-DMA, TEC, CSF2RA, PIGK, PLAUR, STAT4, ELOC, HNRNPK, YAE1, AKIP1, ALPK3, SWAP70, TTC9C, TFPT, SDCBP, RAB12, SORT1, ENPP4, ARHGAP25, UTP20, TM7SF3, PSMA7, ACOT7, BMP2K, STX18, DDX5, ITGAX, H2AZ1, DOK3, ZNF675, GSAP, CRTAP, CAAP1, CHDH, TNFRSF1B, FOXK2, HSPB1, MACC1, GGA2, TIMM17A, H1-4, ANPEP, CTSS, CORO1C, CCL4L2, SLC35A1, NDUFA12, SH3TC1, UBXN8, MGST1, CARD16, SPAG16, RAB6A, SPOCD1, TCEAL8, DST, ATP5MG, CAST, C2, DSC2, BIRC3, PHF10, LYN, DDHD1, TIMP2, HEATR5A, ASAH1, OLR1, ATP5F1E, ACP5, SIRAL1, STIM1, PPP2R3A, SASH1, VAT1, CD59, CNST, ZFYVE16, PRPF4, TMEM254, OSBPL1A, DPY30, LRCH1, MYADM, NCLN, ARAP2, STN1, SNX29, MGST3, RNF11, NDUFS2, GK5, CALCOCO2, PAG1, MAN1A1, TENT4B, NRAS, TSNAX, MORN2, H1-3, PHPT1, BMAL1, ITPRIPL2, TSPAN2, KCTD12, TRABD, MLKL, RBM47, SDHC, CD101, NDUFB2, ATP6V0B, PDK3, COLGALT1, MRPL46, DDX50, PNRC2, SPARC, SLC15A3, LMO4, XRN1, C8orf33, RORA, SYNE2, CLDN7, SLC39A3, PLD3, SF3B1, VCPIP1, CLEC12A, SHCBP1, FABP3, XCL1, RALB, UQCRB, CTSD, CTSA, MRPL27, RAD18, BCLAF1, ADAMTSL4, POLR1F, UACA, TNFAIP3, STARD3NL, P2RX4, PLBD1, SECISBP2, TNFRSF12A, RRBP1, MRPL17, SMCHD1, RAB5C, SPA17, SAMD4A, FAH, SNX30, CD276, NMT1, NAT9, SMIM14, PSIP1, GABARAPL2, PRPF39, PTBP3, MT1X, COPS3, TCF7L2, TNIP1, RARRES1, EIF6, HMGB2, S100A10, ATP5PF, STAG1, ALOX5AP, PTMS, CUEDC2, TMEM91, ARHGEF3, MAX, CIAO2A, AP5M1, HOOK3, CYB561D2, POGLUT1, STK39, DAD1, SERTAD2, STX12, RPF2, USP10, PIAS1, ABCF1, GALNS, PARP14, HLA-DRB5, NDUFC2, NDUFA1, RETN, DCTN2, C18orf21, ITGA4, ATP5ME, CCSER2, KIF16B, RESF1, ATP6V1E1, TCEANC2, CEBPB, STRN3, DDX60L, CC2D2A, ZNF430, NUP214, DOK1, IRAK3, GCA, IPCEF1, FUOM, PCOLCE2, SDF2L1, DTYMK, BAZ2B, CIBAR1, ALCAM, MRPL34, PDE4B, DPYSL2, CDC42SE2, MTMR12, AKR1C2, CCDC171, BCCIP, ARL4C, COLEC12, TTN, PIAS2, NOTCH1, LILRB2, BRI3, MYL6, ATP10A
Column: Table5.xlsx-T_NK_cells_DESeq2-AAV

Genes (491): RASAL2, IARS1, ZNF714, FADS1, ALPK3, HS3ST1, C2, MXD1, TCEAL4, GLG1, COL8A2, UTRN, TLR7, DHFR, SVIL, OLR1, CD36, MGA, KNSTRN, PRKAG2, BLVRB, LSM14A, STXBP4, BOLA3, ADAR, NSMCE1, BEX4, MTMR1, FBXO9, UQCC5, LRP1, HAUS4, ECH1, APOBEC3A, RPL26L1, TLR8, LGMN, COX6A1, RAB7A, RSBN1, GLDN, TLK1, COX11, ZNF614, MRPL35, TREM2, HNRNPC, SDCCAG8, TRAF6, EMILIN2, RIDA, LTA4H, IFT43, NEK6, VPS26C, PDK4, TMEM91, NUBP2, PRDX4, GSTP1, ZFY, ARRDC4, PPARG, MAN1B1, P4HA2, POLR2I, TMEM156, DTHD1, TMEM131L, CST3, TACO1, BST1, GNG5, TSC22D1, ZFHX3, GGTA1, RPS6KA1, GLO1, CTNNA1, CCDC28A, FIG4, PSAP, ASRGL1, ARRDC3, ETFDH, MRPL40, HPGD, RBM47, PIN4, GGH, ACOT2, SLC24A4, YBX1, S100A4, TP53I11, PDCL3, RASA1, EMP3, SEC13, CUL5, PFDN5, RBMS2, BRD8, RTN1, CBR4, CPSF6, SEPHS2, NIPSNAP2, SMS, KIF13A, CSTF2T, CD9, CNPY3, ZNG1A, IFIH1, RNF214, SLC25A19, PPP1CC, TRIM22, CLDN7, CCDC124, PLOD3, RNASE6, PGLS, ADCY7, ITPA, YIPF6, MACF1, CCDC112, DDX3Y, NDUFA11, EIF1AY, OGFRL1, CLYBL, COQ2, NDUFV3, LST1, GAS2L3, PAPOLG, MLF1, SPIRE1, PCNX1, STMN1, SNX8, CTNNB1, RNF213, CEBPG, JAML, HSPBAP1, ARSB, MBTPS2, OST4, MPC1, TFRC, PTPN12, MGST2, MDH1, CCL24, TERF2IP, CDK7, LGALS1, DYNLL1, DAD1, HLA-DMA, CASP10, TRMT13, FKBP2, EIF4A2, ZNF677, GIMAP6, XRCC4, DHX32, ATP5PF, PTPRO, EEIG2, GPR34, SLC37A2, KPTN, CEP120, DSC2, TRIO, SDSL, CD46, LAMTOR2, KLF3, SSR4, RETREG2, LIPA, SERPINB8, CBR3, HACL1, DNAJC15, PLA2G15, GPX1, EIF2S3, BRI3, ALOX5AP, UQCR11, NDUFV2, TIGIT, PRKACA, DDX60, TPM1, CTSD, SAT2, ZNF576, SDC2, SNIP1, MIF, HS1BP3, RASGRP3, HLA-DRB1, TRIM33, CENPP, FTH1, SLC8A1, LAPTM5, CAMP, DUSP12, CHMP2A, HPGDS, RRAGD, ST3GAL6, PPCS, MTREX, SUMF1, TMEM219, ACADS, ATOX1, NOL11, NPTN, EPB41L2, RBP7, SRD5A3, USP9Y, TAX1BP1, MFSD1, EIF2AK2, YY1, DIXDC1, TXNL4A, AP2S1, MTMR4, IL3RA, HLA-DRA, BMP2K, TYROBP, HBEGF, FOLR2, P2RY13, HK3, DGKH, FCN1, TRIP6, RIN3, CCL20, CD52, ZNF813, MICOS10, OAS2, NCEH1, DMXL2, GIMAP1, CSTB, AGRP, TTBK2, NPL, SEC61B, UBB, SGTA, ABHD12, RHOQ, MTFR1, NANS, LAMTOR1, PROS1, S100A13, HLA-DQA1, SLC35A1, USP47, PLXDC2, DCSTAMP, POU2F1, NUDT14, CLCN3, BACE1, SPRED1, PRIMPOL, NIP7, CYSLTR1, DOCK1, TMEM97, NDUFB11, SP3, PCBD1, DR1, ARF6, GCHFR, FDPS, COLGALT1, ALOX5, TMEM9, ITGAX, SCPEP1, CYBA, TCF25, BEST1, ARRB2, EIF3D, EGLN1, OFD1, HSBP1L1, RPA3, NUSAP1, PYGL, SLC7A6OS, A2M, NPC2, CTSF, GNB4, CEBPA, FN1, KCTD12, DDIAS, ACOT4, NDUFB7, VASH1, TM2D2, PTGR1, SLC71A2, AVPI1, IGFBP2, YIPF3, TNNI2, JKAMP, FUOM, PLAUR, RASGEF1B, FPR3, GMCL1, RUBCN, SLC31A1, FAM174A, KRTCAP2, PSENEN, ARHGEF10L, VMO1, APOE, ANXA5, RRP7A, EPB41L3, ATP1B3, RNF5, CD151, C1orf162, PRSS21, SMG1, ALG14, PI4KA, UQCC4, RPLP2, CACUL1, PDE4B, ATP5MC2, PNPO, ANKRD44, ZNF101, MT-CO3, APOC1, TMED1, LONRF1, COMT, ISOC2, NBDY, SAMD9, GPX3, SPI1, DTYMK, RGS12, NKG7, SORT1, TAF1D, ANO10, LSM4, MAN2A1, HMGXB4, SNF8, SMUG1, SLC11A1, SSNA1, ATXN7L3B, MT-CO2, SFSWAP, C3orf38, SQLE, TPMT, VSIG4, GZMK, VPS13B, PEA15, HLA-DMB, ATP5PO, HMGCS1, EIF4EBP1, METTL22, RPS19BP1, CLEC5A, MRPS11, ZSCAN32, DDX1, RXRB, ARPC5, ABHD11, CATSPER1, POLR2L, TMEM53, EAF1, TTN, TLE3, RIC8B, TBXAS1, NEDD8, CCNB1, UACA, EXOC1, PILRA, CD68, CENPX, POR, HLA-DOA, CISH, RAC2, SEM1, BTD, ITPR1, MYCBP, BHLHE41, PRADC1, IL6ST, BAD, MRPL12, ZNF69, GTPBP2, MRPL3, CYBB, FEZ2, LILRB1, VTI1B, PRDX3, COQ6, FBXO11, TOP1MT, UBASH3B, ARAP1, LYST, CLN8, MYOF, VKORC1, SLC15A3, LGALS9, FGFR1, COX17, MRPL23, MOV10, GSDMD, MPP1, FFAR4, RPS4Y1, RTP4, ERLEC1, HERC2, MRPL51, NF1, NCOA7, UTY, FRMD4A, RAB29, H2AZ1, ZFYVE21, G6PD, ZRSR2, NUBPL, ZNF706, GABARAP, PARPBP, FTL, GIMAP8, CLEC7A, DEMA1, CPED1, MSMO1
Column: Table5.xlsx-T_NK_cells_DESeq2-IIP

Genes (476): LTN1, SMIM30, TMEM258, SELENOS, EIF2S3, TMEM167A, CD63, RIPOR2, TSEN15, SPCS2, MMD, CPVL, CRYBG3, SVIL, PYCARD, DNAJA1, CD59, DYNLL1, MFHAS1, IFNG, SPART, PLAAT3, SF3B5, CCNL1, ZNF780A, PPCS, IGSF6, PLSCR1, NARS1, CNIH4, EMP1, NAA20, HNMT, KIF20B, DCTN6, VAMP8, TXN, MYL6, CANX, MOB1A, YBX1, CSTB, MME, CASP8, TTN, SLC11A1, VAPA, LDHA, SMIM14, STAMBPL1, AIF1, CAPZA2, CD48, IL3RA, GRK6, LAIR1, RGS1, LRRK2, EPB41L3, ARHGAP25, TEX2, IFITM2, TAGAP, CHD8, CNN2, SYK, NDUFA1, NBEAL1, CLEC12A, ZBTB24, CTSC, CAPN7, SELENOF, CD9, ETHE1, RAP2B, SCIMP, CREG1, STK17B, UACA, KIAA1143, SRA1, GPR82, TYROBP, CBR1, PPARG, HLA-DRB1, FAS, UBB, LGALS3BP, SSR1, FTH1, RIPK1, LAT2, C1QA, PXK, DSTN, CYFIP1, UBXN7, PTTG1, JAML, ZC3H14, ILF2, LRRFIP1, CCL23, PTPMT1, USF2, FMNL2, TSPO, SRGN, MRFAP1L1, SERPINA1, GZMA, APOC1, NLRC4, SCD, ATP6V1F, NCOA3, CD36, PLBD1, STMN1, TMX1, ARL6IP1, PFDN5, PKIG, MED13L, S100A6, RBP4, SUCLG1, S100A4, GUSB, LST1, TMEM156, PAG1, CSF2RA, TMEM192, FOLR3, CCR1, CDK5RAP1, ALPK1, HLA-E, USP6NL, PPT1, TBC1D9, S100A10, ZDHHC21, APLP2, ZFP36, GCA, ADD3, VOPP1, SP4, PCF11, SASS6, NDUFAF2, CAT, HSD17B11, EVI2A, ELK3, GBP5, SRP9, GPD1, SLFN11, ASPH, OLR1, CST3, COX6C, RPS19, ABLIM1, SEMA4D, LUC7L3, CCT5, NDUFB1, VIM, FEZ2, COP1, GPCPD1, NCF2, UPF3A, UROD, STAC, CTSS, STK17A, MYO6, COX6A1, APOE, ADAR, TMEM219, UBC, CTSD, TPM1, FGD2, COPS6, PPBP, EMC2, ELOVL5, GLRX3, CYBA, IL32, VAMP3, RBMS2, MRPS35, TNFAIP8, VPS29, MCEMP1, ARHGAP45, CACNA1A, LYZ, DMAC1, COX7B, UQCRQ, TRAPPC2L, MICOS13, SYTL2, RRAGB, SH3BGRL, QKI, ATP5MJ, PCOLCE2, LGALS3, GSTO1, ASAH1, TMED10, PDK4, NPC2, TXNIP, PKN2, CORO1C, TIMM8B, S100A11, CSF1, STX12, RNF149, DTD2, LIPA, MORC3, SPTAN1, BASP1, COX7A2, CTNNA1, FAM76B, FTL, SPN, SLF1, MRPL14, ANAPC13, FBP1, TERF1, GMFG, SEPTIN6, ETAA1, MS4A7, CSTA, LBH, SLC8A1, TNFSF13B, AIM2, TRIM14, MGST2, FN1, ALDH2, PLXDC2, MNDA, LAX1, CHD1, CTBS, LCP2, TAP1, GLUL, GPM6A, AMD1, C1QB, P2RY1, SORT1, CLEC4A, IFITM1, UQCR10, DAB2, GBP4, EPSTI1, ZBTB7A, IKZF3, CETN2, FNDC3B, MID1IP1, NUPR1, CD300LF, HLA-DRA, APP, SAMHD1, S100A13, CES1, RPL14, UVRAG, EMB, SP140, LTA4H, CTSH, ANXA1, CD58, NDUFS5, NAA15, GLRX, RPL23A, HERC1, GCHFR, OPN3, MACF1, PRXL2A, RAC2, SWAP70, P4HB, SRP14, CCDC167, RCSD1, HPGD, IDH1, FBXW7, RPS27L, GLDN, SHTN1, SEC61B, MS4A1, TAX1BP1, EIF1AY, CDC40, NCALD, PLIN2, LEPROT, CCDC69, MDM2, IL16, QSER1, SLC2A3, ASH2L, PSAP, AFF1, NSRP1, PTMS, ATP6AP2, GNG2, TSLIG3B, CD44, ETF1, NUP35, RHOH, RPL29, NCEH1, RPS15, ALCAM, MAN2A1, ABCG2, DDX3Y, C1QBP, ALDH6A1, REST, CD82, CHIC2, MGST3, FABP5, ZNF706, SMC6, PLEKHO1, RALGPS2, TUBB, LDHB, ABRACL, PHF6, ITM2B, ADD1, PPP2CB, DAD1, GPR34, BTN3A1, ARHGAP18, HEXB, FCGRT, GABARAPL1, KIAA0586, RPL12, NDUFB6, SUSD1, FRMD4A, MSR1, CPED1, OAS2, TMEM128, UCHL3, HAVCR2, MS4A6A, ST3GAL2, C1orf162, SERPING1, EPS15, RESF1, FUT8, KAT8, MED7, HBEGF, AZI2, SLA, TMF1, TLN1, POU2F2, TMEM38B, SGMS2, RAB29, MRPL13, CHP1, CCDC50, CXCL16, POLD4, ALDH1A1, SEPTIN11, CD200R1, PPP1CB, AOC3, CD302, MCOLN2, TMEM127, LBR, SUPT3H, PLOD1, RBX1, RAB13, H2AZ1, CD109, CORO1A, PDE4B, FABP4, RNF130, TREM1, PPP1R16B, SPATS2L, GGTA1, RAC1, C1QC, BANK1, ATP5MC3, SNX10, MMP14, TXLNG, CAST, TPP1, GSTP1, COX4I1, ANXA5, PSMA4, FBXL3, CCDC88A, MS4A4A, ALDH3A2, FCER1G, CD33, ATP6AP1, GRN, CD3D, DYNLT3, MACROH2A1, ABHD2, PLA2G12A, ARRDC4, TLK1, ATP1B1, ALAS1, HSPE1, SP110, ST6GALNAC6, DHRS7, ALOX5AP, LTB, ANXA2, ATP5PO, RPS4Y1, UBL5, GZMB
Column: Table5.xlsx-B_plasma_cells_DESeq2-SS

Paper: PMC11543407 (part 4 of 8)
